Source: Rummagene, which extracts columns of genes from supplementary tables. Genes are given as human symbols even where the study used another organism, and not in the table's order.

Genes (13): C3, GPRC5B, HBA1, HBB, IST1, KRT14, KRT16, KRT17, KRT6A, KRT6B, PDCD6IP, SDCBP, THBS4
Column: fonc-11-628346.nxml--Gene_symbol
Caption: pancreatic diseases groups, we noticed an overlap of 16 proteins, which were presented in **Table 1**  An overlap of 16 differentially expressed proteins between the exosomes of PC and other pancreatic diseasesC3IGHV1OR15-1PDCD6IPGPRC5BSDCBPIST1KRT6AKRT6BHBBHBA1KRT14KRT16KRT17IGHV3-11THBS4

Paper: PMC8131866
